Paper: PMC12033257
Source: Rummagene, which extracts columns of genes from supplementary tables. Genes are given as human symbols even where the study used another organism, and not in the table's order.

Column: 41523_2025_751_MOESM1_ESM.pdf-0-ERGs
Genes (11): CA12, CD44, MYBL1, GFRA1, UGCG, SLC7A5, GREB1, MUC1, MYB, RAB31, ELOVL2

Column: 41523_2025_751_MOESM1_ESM.pdf-0-LRGs
Genes (7): CD44, SLC7A5, KIF20A, CA12, RAB31, MYB, TOP2A

Column: 41523_2025_751_MOESM1_ESM.pdf-1-MUC1-C
Genes (5): MED1, MYB, NCOA3, BCL2, TFF1
